Gene lists read by software from the paper's tables and supplementary files (Rummagene). Names were converted to human gene symbols, whatever the organism studied; row order is not kept.

Genes (103): ACAP2 ACTB AHR AKAP13 ALB ASB10 ASB9 ATF3 ATOH7 ATXN2 BCR BDNF BMP4 BMPR1A BNIP3 C1QBP CDC7 CDH1 CDKN1A CDKN1B CDKN2B CHEK2 CHSY1 CKB CNTF COL8A2 CYLD CYP1B1 DCDC1 EGF ELN ELP4 EPO ERG EZH2 FAS FBN1 FHL2 FN1 FOXC1 GADD45A GAPDH GATA4 GDF11 GFAP GLIS3 GSK3B GSTM1 GSTT1 HDAC3 HIF1AN IBTK INPP5B ITGA7 KERA KLF4 LBP LMX1B LOX MDM2 MFN2 MITF MMP1 MPG MTMR2 MYH9 MYOC MYOM2 NEUROD1 NFKB1 NR2E1 OCA2 OCRL OMA1 OPTN OSM PARL PAX6 PITX2 RPGR RPGRIP1 SALL1 SBF2 SERPINF1 SHH SP1 STAT1 TBK1 TGFB1 TLR3 TLR4 TLR9 TMCO1 TNF TNFSF11 TP53 TTN TXNIP VAV1 VAV3 VSX1 YAP1 ZNF469
Column: 13040_2016_96_MOESM2_ESM.xlsx-257UniqueRelations-Unnamed_0

Genes (111): ALDH1A1 ANGPTL7 APOE AQP4 ATF3 ATOH7 BDNF BMP2 BMP4 BRCA1 C1QBP C2 C4A CCN2 CD2AP CDH1 CDK2 CDK4 CDKN2A CDKN2B CHSY1 CKM COL3A1 COL8A2 CXCL6 CYP1A1 CYP1A2 CYP1B1 EGF ELP4 EPO EZH2 FBN1 FOXC1 FOXO1 FUS GCK GFAP GPNMB GSTO1 GSTT1 HDAC6 HMGB1 HSF1 HSPA6 IBTK IL18 IL4 IL6 INPP5E INS KCNJ2 LDB1 LOXL1 LTBP2 MAP1LC3B MBP MEIS2 MERTK MFN2 MMP1 MMP12 MMP2 MMP3 MMP7 MMP9 MPZ MSX2 MTHFR MYOC NEFL NF1 NLRP3 NPHS2 OCRL OLR1 OPA1 OPTN OSM OTX2 PAH PAX6 PDX1 PI3 PITX2 PRX PTF1A RAB8A RHO RPGRIP1 SBF2 SIX1 SIX6 SOD1 STAT3 TBK1 TBX3 TGM2 THBS1 TLR4 TMCO1 TMEM248 TNF TP53 TXN TXNIP TYRP1 VEGFA VSX1 WT1 XIAP
Column: 13040_2016_96_MOESM2_ESM.xlsx-257UniqueRelations-Unnamed_1

Genes (166): ADRB1 ADRB2 ADRB3 AKR1C4 ANGPTL7 APOE AQP4 ARTN ASB10 ATOH7 BAD BAK1 BCL2L1 BDNF BECN1 BMP4 CA12 CA4 CA9 CASP3 CAV2 CCN2 CCND2 CDC7 CDKN1A CDKN1B CDKN2A CDKN2B CDKN3 CDSN CETN1 CHEK2 CNTF COL8A2 CP CSF2 CSTA CYLD CYP1B1 CYP2B6 CYP2D6 DCLK1 EDN1 EDN2 EDNRA EDNRB ELN ENPP2 ERG ESR2 FAS FBN1 FLNA FLVCR2 FOXC1 FOXC2 FOXE3 GJA1 GSTK1 GSTM1 GSTM3 GSTP1 GSTT1 HLA-DQB1 HLA-DRB1 HLA-DRB5 HPGDS HSP90AA1 HSP90B1 IL1A IL1B KCNH2 LAMC2 LINGO1 LMX1B LOXL1 LRP12 LTBP2 LTBP3 LYZ MAPK3 MBL2 MBP MED12 MMP1 MMP2 MMP3 MTHFR MTMR2 MYLK MYOC NANOS3 NCK2 NEUROD1 NFKB1 NGF NGFR NOS2 NOS3 NPPA NR3C1 NTF3 NTF4 NTRK1 NTRK2 OCRL OPA1 OPTN PAWR PCOLCE PDLIM5 PEX5 PHEX PITX2 PNPLA2 PRG2 PTGER4 PTGFR RERE RHBDL2 RPGRIP1 RUNX1T1 RYR1 SALL1 SBF2 SDF4 SERPINF1 SFRP1 SIX1 SLC4A4 SLCO6A1 SLURP1 SMG1 SNCG SPARC TBK1 TDRD7 TFRC TGFB1 TGFB2 TGFBR3 TGM2 THBS1 TLR4 TMEM182 TMTC1 TNF TNFRSF25 TNMD TP53 TTR TUBB4B TXN TXNIP TYRP1 VANGL2 VAV2 VAV3 VEGFA VSX1 VTN WDR36 WWTR1 XIAP YAP1 YY1AP1
Column: 13040_2016_96_MOESM3_ESM.xlsx-DisGeNET-Unnamed_1

Genes (97): ADAM9 ADAMTS10 ADORA3 ANKLE2 APOE ARSB ASB10 ATOH7 BCOR BEST1 BMP4 CA12 CANT1 CAPN5 CCBE1 CHRDL1 CHST14 CLN3 COL11A1 COL18A1 COL2A1 COL4A1 CREBBP CRPPA CRYAA CRYBB3 CYP1B1 DAG1 DCN EBP EFNA5 EPO FAM50A FBN1 FLNA FOXC1 GALNS GJA1 GLIS3 GPNMB GREM1 HCCS IFIH1 LMX1B LOXL1 LTBP2 MAG MFRP MMP19 MTHFR MYH3 MYOC NDRG1 NF1 NHS NOD2 NPS NT5C2 NTF4 OCRL OLFM3 OPA1 OPTN PAX2 PAX6 PEX1 PEX5 PITX2 PITX3 PLOD1 POMK POMT1 POMT2 PRDM5 PRSS56 PTCH1 PXDN PYCR1 RIGI SBF1 SBF2 SELE SH3PXD2B SIX6 SLC4A4 SNRNP200 TBC1D20 TBK1 TDRD7 TGFB2 TMCO1 TNF TTR WASHC5 WDR36 WFS1 ZSWIM6
Column: 13040_2016_96_MOESM3_ESM.xlsx-OMIM-Unnamed_2

Paper: PMC4857381
